Source: Rummagene, which extracts columns of genes from supplementary tables. Genes are given as human symbols even where the study used another organism, and not in the table's order.

Genes (17): ART3, CIB2, CRLF3, DDI2, EIF4A2, GHR, LRRN1, MBNL2, MTUS1, NHSL3, NKIRAS1, PYGO1, RAB26, RHOBTB3, RPP14, SMOC2, WFDC3
Column: main.nxml--Up-regulated_in_Japanese_Black
Caption: (Supplemental Table S1). Forty DEGs with highest fold-changes between both breeds are given in **Table 1**  DEGs with highest fold-changes (FC) in M. longissimus of Japanese Black and Holstein steersLocusSCN3BIFITM1DNAJB5S100A1SGKPLEKBCL6CNOT6FN5SLKS100A2FRAS1MYL3CYP1A1TSAP6RRADDSCR1ANP32EVLDLRTFPI2

Genes (20): ANP32E, BCL6, CNOT6, CYP1A1, DNAJB5, FRAS1, IFITM1, MYL3, PLEK, RCAN1, RRAD, S100A1, S100A2, SCN3B, SGK1, SLK, SMCO4, STEAP3, TFPI2, VLDLR
Column: main.nxml--Unnamed_3

Genes (368): AASS, ABAT, ABCA1, ABCA5, ABCB10, ACAP2, ACBD5, ACOX3, ACSL3, ACVR1, ADAM10, ADIPOR1, ADM, AGO2, AGPAT5, AHCTF1, AKAP8, AKT1S1, AMFR, AMIGO1, AMY2B, ANAPC4, ANGPTL4, ANKMY2, AP2A1, APP, ARFGEF1, ARHGEF12, ARIH1, ARL2BP, ARL8A, ART3, ASB4, ASXL2, ATG14, ATOX1, ATP8A1, ATXN10, AVL9, BAIAP2, BBX, BCLAF1, BIRC6, BLOC1S2, BLTP1, BPNT2, BRD10, BRD7, BRWD1, BZW2, CA5B, CACNB1, CACUL1, CACYBP, CAMSAP1, CANT1, CCAR1, CCPG1, CDC26, CDC34, CDC42SE2, CDK7, CERT1, CFAP97, CHFR, CHMP4C, CIB2, CLK1, CNOT6, CNOT7, CRCP, CRLF3, CRY1, CSGALNACT2, CSNK2A2, CTR9, CUL1, CWF19L2, CYRIB, DDI2, DDX46, DESI2, DHFR, DHRS3, DHTKD1, DICER1, DMPK, DNMT3A, DPCD, DPH3, DST, DTNA, DTNB, DYNC1LI2, EBAG9, EDEM3, EIF4A2, EIF4G3, ESCO1, EXOC1, F11R, FAM177A1, FAM89B, FBXL14, FBXL20, FBXO22, FBXO3, FBXO45, FHIP2A, FLCN, GALM, GALNT1, GGTA1, GHR, GID4, GKAP1, GLOD4, GMPS, GNA13, GOLPH3L, GSE1, H2AZ2, HAT1, HEATR5A, HERC4, HIPK1, HLF, HMGB1, IFT54, IL31, ILF3, IMP3, IRAK1BP1, ISCA1, ITGAE, IVNS1ABP, KBTBD2, KCMF1, KIAA0232, KIAA0408, KIAA1958, KIF16B, KLC1, KLF11, KLHL27, KLHL8, KMT2C, KMT5A, LCOR, LIMD1, LNPEP, LOXL2, LPCAT3, LRP12, LRPPRC, LRRC20, LRRN1, LUC7L3, MAP2K6, MARCHF6, MARF1, MBD2, MBNL2, MCFD2, MCUR1, MED1, METAP1, MLEC, MLLT10, MLX, MRPL44, MRPS25, MSI2, MSRB3, MTMR1, MTUS1, MXD3, MXI1, NAA30, NAALAD2, NARF, NBEAL1, NDUFAB1, NEDD4, NEK9, NFYB, NGDN, NHSL3, NIPA2, NKIRAS1, NPTN, NSD3, NT5C3A, NUP58, OGN, OLFML2B, OPTN, OXR1, P4HA1, PAICS, PAIP1, PANX1, PAPOLA, PARP6, PCM1, PDE4DIP, PDZD8, PEX14, PGM2L1, PHF20, PHF3, PHOSPHO2, PIERCE1, PIGB, PIGK, PIK3CA, PIP4K2B, PJA2, PLEKHB2, PLRG1, PNPT1, POGLUT1, POLR2B, POLR3B, PPFIBP1, PPM1A, PPP1CC, PPP2R3B, PQBP1, PRXL2A, PSME4, PTS, PYGO1, QKI, QNG1, QRSL1, RAB10, RAB26, RALBP1, RAPGEF1, RBFOX2, RBL2, RBM25, RC3H2, RCOR2, RCSD1, RDH11, RDH14, RHOBTB3, RHOQ, RHOT1, RNASEH1, RNF103, RNF130, RNF135, RNF157, RNF170, RNF19B, RNF38, RPP14, RYBP, RYK, SAMD1, SAMD8, SAR1B, SCAF8, SCAMP1, SCD5, SCGB3A1, SEC11A, SEC61A2, SECISBP2, SELENOH, SENP8, SERF1A, SETD7, SETMAR, SETX, SF3B5, SH3BP5, SHISA4, SIX1, SLAIN2, SLC25A30, SLC2A4RG, SLC35G1, SLC9A2, SMAD4, SMARCA5, SMC1A, SMOC2, SNTB2, SNX27, SNX6, SOCS7, SPAST, SPATA2, SPEN, SPRYD7, STAT4, STK11, STRBP, SUGT1, TAB2, TBC1D12, TBL1X, TBL1XR1, TBX15, TCFL5, TENT4B, TFDP1, TFDP2, TGIF2LX, TMED6, TMED7, TMEM123, TMEM31, TMEM33, TMOD3, TMX1, TNPO1, TNPO3, TNRC6A, TNS1, TOM1L1, TPD52, TRIM13, TRIM39, TRMT11, TSC1, TTC3, TTC33, TTC9, TXNDC15, UACA, UBE4A, UBL4A, UBP1, UBR3, UBXN6, UNC93A, USH2A, USP14, USP34, USP47, USP48, USP7, USP9X, VLDLR, VPS45, WAPL, WDFY3, WDR7, WFDC3, WFIKKN1, YPEL2, YWHAG, YY1, ZDHHC5, ZFP28, ZFYVE1, ZNF106, ZNF160, ZNF318, ZNF451, ZNF652, ZNRF1, ZRANB1
Column: mmc1.xlsx-Total_DEGs-433_DEGs_up-regulated_in_Japanese_Black
Caption: was up-regulated in MLD of Japanese Black (433) whereas 136 were up-regulated in Holstein (**Supplemental Table S1**)  Supplemental Table S1Differentially expressed genes (DEGs) in M. longissimus dorsi of Japanese Black and Holstein Friesian steers

Genes (118): ACTN2, ACVRL1, ADGRG1, ADSS1, ANP32E, AP2S1, ARL4C, BCL6, BNIP3, C6orf52, CAMTA1, CD300LG, CHD3, CHRM3, CLEC3B, CNOT6, COLGALT2, COPZ1, COQ4, COX6A1, CYP1A1, DDX47, DIAPH1, DKK1, DNAJB5, DNASE1L1, DTNBP1, DTX4, EFEMP2, EIF3F, EIF3K, EIF6, ENTPD4, FHOD3, FLII, FRAS1, FUS, GPC3, GPT, H3-3B, HAPLN3, HHATL, HLA-G, HNRNPA0, ID3, IFITM1, IP6K2, KAT5, LMOD1, LYPLA2, MAGEH1, METAP1D, MPST, MRPS35, MYL3, MYO10, MYOM3, NAXE, NDEL1, NECAP1, NEDD9, NHERF2, NIBAN1, NMRK2, NOL3, OR2H2, PCTP, PDE4D, PGM1, PI4K2A, PLAC9, PLEC, PLEK, PLEKHG3, PMPCA, POLB, PPAN, PSME1, PTPN6, RASD1, RCAN1, RPL3, RPL3L, RPS3, RRAD, RYR1, S100A1, S100A2, SCAND1, SCN3B, SEC13, SGK1, SLC16A11, SLK, SMCO4, SNAPIN, SPRY4, STEAP3, STK25, SUMF2, SYNPO, TCOF1, TFPI2, THBD, THBS2, TIMM10, TMEM97, TOP3A, TSPAN4, UMPS, VAMP8, VLDLR, VSIR, WDR1, XRN2, ZCCHC3, ZDHHC12, ZNF408
Column: mmc1.xlsx-Total_DEGs-136_DEGs_down-regulated_in_Japanese_Black

Paper: PMC4778623
